Paper: PMC8264558
Gene lists read by software from the paper's tables and supplementary files (Rummagene). Names were converted to human gene symbols, whatever the organism studied; row order is not kept.

Column: Table_2.DOCX-0-Gene
Caption: of which 89 were upregulated and 34 were downregulated in GC (Figure 1B and **Supplementary Table 2**)  123 significantly differentially expressed EMT-related genes  Click here for additional data file
Genes (123): ABI3BP, ACTA2, ADAM12, APLP1, BGN, BMP1, CALU, CD59, CDH11, COL11A1, COL12A1, COL16A1, COL1A2, COL3A1, COL4A1, COL4A2, COL5A1, COL5A2, COL5A3, COL6A3, COL7A1, COLGALT1, COMP, COPA, CTHRC1, CXCL1, CXCL12, CXCL6, CXCL8, DAB2, DCN, EDIL3, EMP3, FAP, FBLN1, FBN1, FERMT2, FGF2, FLNA, FN1, FOXC2, FSTL3, GADD45B, GAS1, GPC1, GREM1, IGFBP3, IL32, INHBA, ITGA2, ITGA5, ITGAV, ITGB1, ITGB5, JUN, LAMA1, LAMA3, LAMC2, LOX, LOXL1, LOXL2, LRRC15, LUM, MAGEE1, MATN3, MCM7, MEST, MFAP5, MMP1, MMP14, MMP3, MSX1, MXRA5, MYL9, MYLK, NID2, NNMT, OXTR, P3H1, PCOLCE, PCOLCE2, PDGFRB, PDLIM4, PLAUR, PLOD1, PLOD2, PLOD3, PMEPA1, PMP22, PRRX1, PTX3, PVR, RHOB, SAT1, SCG2, SDC4, SERPINE1, SERPINH1, SFRP1, SFRP4, SGCG, SLIT2, SLIT3, SPARC, SPP1, TAGLN, TGFBI, TGFBR3, TGM2, THBS2, THY1, TIMP1, TIMP3, TNFAIP3, TNFRSF11B, TNFRSF12A, TPM1, TPM2, TPM4, VCAM1, VCAN, VEGFA, WNT5A

Column: Table_1.DOCX-0-Name
Caption: specific sense primers for ITGAV, DAB2, SERPINE1, MATN3, PLOD2 and GAPDH are listed in **Supplementary Table 1**  List of the primers used for qRT-PCR  Click here for additional data file
Genes (6): DAB2, GAPDH, ITGAV, MATN3, PLOD2, SERPINE1
